Paper: PMC10731716
Gene lists read by software from the paper's tables and supplementary files (Rummagene). Names were converted to human gene symbols, whatever the organism studied; row order is not kept.

Column: 12888_2023_5337_MOESM1_ESM.docx-12-Tab_S13_The_allele_and_genotype_frequencies_of_CLOCK_gene_polymorphisms_in_clustering_of_health_risk_behavior_among_adolescents_3
Caption: provide three forms of Visualization: Network Visualization, Overlay Visualization, and Density Visualization (see Figure **S1**)  Supplementary Material 1: Table S1. Screening results of latent categories of health risk behaviors
Genes (9): BMAL1, CRY1, PER2, NPAS2, NR1D1, CLOCK, CRY2, PER3, PER1
